Paper: PMC7950089
Source: Rummagene, which extracts columns of genes from supplementary tables. Genes are given as human symbols even where the study used another organism, and not in the table's order.

Column: main.nxml--Protease
Caption: specific prognostic features such as the tumor size, recurrence, invasiveness, nodal metastasis, and survival (**Table 1**)  Correlation between peptidases expression and prognostic features on TCGA clinical dataCTSDRecurrenceCTSSPerineural invasionCTSECTSKCAPN1CAPN2Extracapsular extensionMEP1APathologic T groupMMP2MMP11MMP25
Genes (10): CAPN1, CAPN2, CTSD, CTSE, CTSK, CTSS, MEP1A, MMP11, MMP2, MMP25

Column: mmc1.xlsx-Table_S12-Unnamed_3
Caption: Supplementary Tables S1 to S14
Genes (520): A1BG, A2M, A2ML1, ABHD14B, ABRACL, ACTB, ACTG1, ACTN1, ACTN4, ACTR2, ACTR3, ADH7, ADIRF, ADSS2, AFM, AGT, AHCY, AHNAK, AHSG, AKR1A1, AKR1B10, ALAD, ALDH1A1, ALDH3A1, ALDH9A1, ALDOA, ALDOC, AMBP, AMY1A, AMY2B, ANXA1, ANXA3, ANXA5, APEH, APEX1, APMAP, APOA1, APOA2, APOA4, APOB, APOC1, APOD, APOE, APOH, APOL1, APRT, ARG1, ARHGDIA, ARHGDIB, ARPC2, ARPC3, ARPC5, ATP5F1A, ATP5F1B, ATP6V1A, ATRN, AZGP1, AZU1, B2M, BASP1, BLVRB, BPI, BPIFA1, BPIFA2, BPIFB1, BPIFB2, BST1, BTD, C16orf89, C1R, C3, C4A, C4B, C4BPA, C4BPB, C5, C5orf46, C6, C6orf58, C7, C8A, C8G, C9, CA1, CA2, CA6, CALML3, CALML5, CALR, CAMP, CANX, CAP1, CAPG, CAPN1, CAPNS1, CAPZA1, CAPZB, CASP14, CAT, CBR1, CCT8, CD14, CD177, CD59, CD5L, CDA, CEACAM6, CES2, CFB, CFH, CFHR2, CFI, CFL1, CHAD, CHI3L1, CHI3L2, CHIT1, CLCA4, CLIC1, CLIC3, CLU, CMPK1, CNN2, COL1A1, COL6A1, COMMD1, CORO1A, CORO1C, CP, CPD, CPE, CPN2, CRABP2, CRISP3, CRNN, CS, CST1, CST2, CST3, CST4, CST5, CSTA, CSTB, CTSB, CTSC, CTSD, CTSG, CTSL, CUTA, CYBB, CYRIB, DAG1, DBI, DMBT1, DNER, DPP3, DPP4, DPP7, DSC2, DSG1, DSG3, DSP, ECM1, EEF1B2, EEF1D, EEF1G, EEF2, EFEMP1, EHD1, EIF4H, ELANE, ENDOU, ENO1, EPPK1, ERO1A, ERP29, ERP44, EVPL, EZR, F12, F2, FABP4, FABP5, FAM3B, FAM3D, FASN, FBP1, FCGBP, FERMT3, FGA, FGB, FGG, FIS1, FLNA, FLNB, FN1, FOLR1, FURIN, G6PD, GALNT7, GANAB, GAPDH, GBP6, GC, GCA, GDI2, GGCT, GLO1, GLOD4, GLUL, GM2A, GMFG, GOLM1, GOT1, GOT2, GPI, GPX3, GRN, GSN, GSS, GSTO1, GSTP1, H1-2, H1-3, H1-4, H1-5, H3C1, H3C15, H4C1, HBA1, HBA2, HBB, HBD, HDGF, HEBP2, HEXA, HK3, HNRNPR, HP, HPR, HPRT1, HPX, HRG, HSP90AA1, HSP90AB1, HSPA4, HSPA5, HSPA8, HSPB1, HTN1, IDH1, IGFBP2, IL1RN, IL36A, IQGAP1, ITGAM, ITGB2, ITIH1, ITIH2, ITIH4, IVL, JUP, KLK1, KLK11, KLK12, KLK13, KLK6, KLK8, KLKB1, KNG1, KPNB1, KRT1, KRT13, KRT2, KRT3, KRT4, KRT6B, LACRT, LCN1, LCN2, LCP1, LDHA, LDHB, LGALS3, LGALS3BP, LMNA, LMNB1, LPA, LPO, LRG1, LTA4H, LTF, LYPD3, LYZ, MACROH2A1, MDH1, MDH2, MELTF, MGAM, MGP, MIF, MMP8, MMP9, MNDA, MPO, MSLN, MSN, MTPN, MUC1, MUC5AC, MUC5B, MUC7, MUCL1, MYH14, MYH9, MYL6, MZB1, NAMPT, NCCRP1, NCF4, NDRG1, NIBAN2, NIT2, NPC2, NPEPPS, NPM1, NUCB1, NUTF2, OBSCN, OLA1, OLFM4, OLR1, ORM1, ORM2, OSTF1, P4HB, PADI1, PADI4, PAM, PARK7, PCBP1, PDCD6IP, PDIA3, PDIA6, PDXK, PEA15, PEBP1, PFKL, PFN1, PGAM1, PGD, PGK1, PGLS, PGLYRP1, PGLYRP2, PGM1, PGM2, PI3, PIGR, PIP, PKM, PKP1, PKP3, PLA2G2A, PLG, PLIN3, PLS3, PLTP, PNP, POF1B, PON1, POSTN, PPIA, PPIB, PPL, PRB4, PRDX1, PRDX2, PRDX5, PRDX6, PRH1, PROM1, PRR27, PRSS3, PRSS8, PRTN3, PSAP, PSMA1, PSMA2, PSMA3, PSMA4, PSMA6, PSMB3, PSMB4, PSME2, PTPRA, PYCARD, PYGL, QSOX1, RAB10, RAB7A, RAC2, RAN, RBP4, RETN, RNASE3, RNASE4, RNASET2, RNH1, RPL12, RPL19, RPL30, RPLP1, RPLP2, RPSA, RPTN, S100A10, S100A11, S100A14, S100A16, S100A2, S100A6, S100A7, S100A8, S100A9, S100P, SAA1, SCEL, SCGB1A1, SCGB2A1, SCGB3A1, SELENOP, SERPINA1, SERPINA3, SERPINA6, SERPINA7, SERPINB1, SERPINB13, SERPINB3, SERPINB4, SERPINB5, SERPINC1, SERPIND1, SERPINF1, SERPING1, SFN, SFTPB, SH3BGRL3, SIGLEC16, SIL1, SKAP2, SLC25A6, SLC4A1, SLPI, SLURP1, SMR3B, SOD1, SOD2, SOD3, SPARCL1, SPINK5, SPINK7, SPINT1, SPRR1A, SPRR1B, SPRR2B, SPRR2D, SPRR3, SPTB, SPTBN1, STATH, STOM, STRN3, STX7, TAGLN2, TALDO1, TCN1, TEX11, TF, TFF3, TGM1, TGM3, TIMP1, TKT, TLN1, TMOD3, TMPRSS11B, TMPRSS11D, TMPRSS11E, TMSB10, TMSB4X, TOGARAM1, TOM1, TPD52L2, TPI1, TPPP3, TPT1, TTR, TUBA1B, TXN, TXNDC17, TYMP, UBA1, UGP2, VASP, VAT1, VCL, VCP, VIM, VSIG10L, VTN, WARS1, WDR1, WFDC2, YWHAB, YWHAE, YWHAG, YWHAQ, YWHAZ, ZG16B

Column: mmc1.xlsx-Table_S12-Unnamed_4
Caption: Supplementary Tables S1 to S14
Genes (563): A1BG, A2M, A2ML1, ABHD14B, ABRACL, ACTA1, ACTB, ACTG1, ACTN1, ACTN4, ACTR2, ACTR3, ADH7, ADIRF, ADSS2, AFM, AGT, AHCY, AHNAK, AHSG, AKR1A1, AKR1B10, AKR1C2, ALAD, ALDH1A1, ALDH3A1, ALDH9A1, ALDOA, ALDOC, AMBP, AMY1A, AMY2B, ANXA1, ANXA2, ANXA3, ANXA5, AP2B1, APEH, APEX1, APMAP, APOA1, APOA2, APOA4, APOB, APOC1, APOD, APOE, APOH, APOL1, APRT, ARF3, ARG1, ARHGDIA, ARHGDIB, ARPC2, ARPC3, ARPC4, ARPC5, ATP5F1A, ATP5F1B, ATP6V1A, ATRN, AZGP1, AZU1, B2M, BASP1, BLVRB, BPI, BPIFA1, BPIFA2, BPIFB1, BPIFB2, BST1, BTD, C16orf89, C1R, C3, C4A, C4B, C4BPA, C4BPB, C5, C5orf46, C6, C6orf58, C7, C8A, C8G, C9, CA1, CA2, CA6, CALM2, CALML3, CALML5, CALR, CAMP, CANX, CAP1, CAPG, CAPN1, CAPNS1, CAPZA1, CAPZB, CASP14, CAT, CBR1, CCT8, CD14, CD177, CD59, CD5L, CDA, CEACAM6, CEACAM8, CES2, CFB, CFH, CFHR1, CFHR2, CFI, CFL1, CHAD, CHI3L1, CHI3L2, CHIT1, CLCA4, CLIC1, CLIC3, CLTC, CLU, CMPK1, CNN2, COL1A1, COL6A1, COMMD1, CORO1A, CORO1C, CP, CPD, CPE, CPN2, CRABP2, CRISP3, CRNN, CS, CST1, CST2, CST3, CST4, CST5, CSTA, CSTB, CTSB, CTSC, CTSD, CTSG, CTSL, CUTA, CYBB, CYRIB, DAG1, DBI, DDT, DEFA3, DMBT1, DNER, DPP3, DPP4, DPP7, DSC2, DSG1, DSG3, DSP, ECM1, EEF1B2, EEF1D, EEF1G, EEF2, EFEMP1, EHD1, EIF4A1, EIF4H, ELANE, ENDOU, ENO1, EPPK1, ERO1A, ERP29, ERP44, EVPL, EZR, F12, F2, FABP4, FABP5, FAM25G, FAM3B, FAM3D, FASN, FBP1, FCGBP, FERMT3, FGA, FGB, FGG, FIS1, FKBP1A, FLNA, FLNB, FN1, FOLR1, FOLR3, FURIN, FUT6, G6PD, GALNT7, GANAB, GAPDH, GBP6, GC, GCA, GDI2, GGCT, GLO1, GLOD4, GLUL, GM2A, GMFG, GNAI2, GOLM1, GOT1, GOT2, GPI, GPX3, GRN, GSN, GSS, GSTO1, GSTP1, H1-2, H1-3, H1-4, H1-5, H2AC14, H2AC6, H2AZ2, H2BC15, H3-3B, H3C1, H3C15, H4C1, HBA1, HBA2, HBB, HBD, HBG2, HDGF, HEBP2, HEXA, HK3, HNRNPH1, HNRNPR, HP, HPR, HPRT1, HPX, HRG, HSP90AA1, HSP90AB1, HSPA1B, HSPA4, HSPA5, HSPA8, HSPB1, HTN1, IDH1, IGFBP2, IGLL5, IL1RN, IL36A, IQGAP1, ITGAM, ITGB2, ITIH1, ITIH2, ITIH4, IVL, JCHAIN, JUP, KLK1, KLK11, KLK12, KLK13, KLK6, KLK8, KLKB1, KNG1, KPNB1, KRT1, KRT13, KRT2, KRT3, KRT4, KRT6B, LACRT, LCN1, LCN2, LCP1, LDHA, LDHB, LGALS3, LGALS3BP, LMNA, LMNB1, LOC102724971, LPA, LPO, LRG1, LTA4H, LTF, LYPD3, LYZ, MACROH2A1, MDH1, MDH2, MELTF, MGAM, MGP, MIF, MMP8, MMP9, MNDA, MPO, MSLN, MSN, MTPN, MUC1, MUC5AC, MUC5B, MUC7, MUCL1, MYH14, MYH9, MYL12A, MYL6, MZB1, NAMPT, NCCRP1, NCF1, NCF4, NDRG1, NIBAN2, NIT2, NME1, NPC2, NPEPPS, NPM1, NUCB1, NUCB2, NUTF2, OBSCN, OLA1, OLFM4, OLR1, ORM1, ORM2, OSTF1, P4HB, PADI1, PADI4, PAM, PARK7, PCBP1, PDCD6IP, PDIA3, PDIA6, PDXK, PEA15, PEBP1, PFKL, PFN1, PGAM1, PGD, PGK1, PGLS, PGLYRP1, PGLYRP2, PGM1, PGM2, PI3, PIGR, PIP, PKM, PKP1, PKP3, PLA2G2A, PLG, PLIN3, PLS3, PLTP, PNP, POF1B, PON1, POSTN, PPIA, PPIB, PPL, PRB2, PRB4, PRDX1, PRDX2, PRDX5, PRDX6, PRH1, PROM1, PRR27, PRSS3, PRSS8, PRTN3, PSAP, PSMA1, PSMA2, PSMA3, PSMA4, PSMA6, PSMB3, PSMB4, PSME2, PTPRA, PYCARD, PYGL, QSOX1, RAB10, RAB7A, RAC2, RAN, RAP1B, RBP4, RETN, RHOA, RNASE3, RNASE4, RNASET2, RNH1, RPL12, RPL19, RPL30, RPLP1, RPLP2, RPSA, RPTN, S100A10, S100A11, S100A14, S100A16, S100A2, S100A6, S100A7, S100A8, S100A9, S100P, SAA1, SAA2-SAA4, SCEL, SCGB1A1, SCGB2A1, SCGB3A1, SELENOP, SERPINA1, SERPINA3, SERPINA6, SERPINA7, SERPINB1, SERPINB13, SERPINB3, SERPINB4, SERPINB5, SERPINC1, SERPIND1, SERPINF1, SERPING1, SFN, SFTPB, SH3BGRL3, SIGLEC16, SIL1, SKAP2, SLC25A6, SLC4A1, SLPI, SLURP1, SMR3B, SOD1, SOD2, SOD3, SPARCL1, SPINK5, SPINK7, SPINT1, SPRR1A, SPRR1B, SPRR2B, SPRR2D, SPRR2E, SPRR3, SPTB, SPTBN1, STATH, STOM, STRN3, STX7, SUMO3, TAGLN2, TALDO1, TCN1, TEX11, TF, TFF3, TGM1, TGM3, TIMP1, TKT, TLN1, TMOD3, TMPRSS11B, TMPRSS11D, TMPRSS11E, TMSB10, TMSB4X, TOGARAM1, TOM1, TPD52L2, TPI1, TPM1, TPM3, TPPP3, TPT1, TTR, TUBA1B, TUBB4A, TXN, TXNDC17, TYMP, UBA1, UBB, UGP2, VASP, VAT1, VCL, VCP, VIM, VSIG10L, VTN, WARS1, WDR1, WFDC2, YWHAB, YWHAE, YWHAG, YWHAQ, YWHAZ, ZG16B

Column: mmc1.xlsx-Table_S13-Unnamed_38
Caption: Supplementary Tables S1 to S14
Genes (562): A1BG, A2M, A2ML1, ABHD14B, ABRACL, ACTB, ACTBL2, ACTG1, ACTN1, ACTN4, ACTR2, ACTR3, ADGRF5, ADGRG7, ADH7, ADIRF, ADSS2, AFM, AGT, AHCY, AHNAK, AHSG, AKR1A1, AKR1B10, ALAD, ALB, ALDH1A1, ALDH3A1, ALDH9A1, ALDOA, ALDOC, AMBP, AMY1A, AMY2B, ANXA1, ANXA2, ANXA3, ANXA5, APEH, APEX1, APMAP, APOA1, APOA2, APOA4, APOB, APOC1, APOD, APOE, APOH, APOL1, APRT, ARG1, ARHGDIA, ARHGDIB, ARPC2, ARPC3, ARPC5, ATP5F1A, ATP5F1B, ATP6V1A, ATRN, AZGP1, AZU1, B2M, BASP1, BLVRB, BPI, BPIFA1, BPIFA2, BPIFB1, BPIFB2, BST1, BTD, C16orf89, C1R, C3, C4A, C4B, C4BPA, C4BPB, C5, C5orf46, C6, C6orf58, C7, C8A, C8G, C9, CA1, CA2, CA6, CACNA1H, CALML3, CALML5, CALR, CAMP, CANX, CAP1, CAPG, CAPN1, CAPNS1, CAPZA1, CAPZB, CASP14, CAT, CBR1, CCT8, CD14, CD177, CD59, CD5L, CDA, CEACAM6, CEACAM8, CES2, CFB, CFH, CFHR2, CFI, CFL1, CHAD, CHI3L1, CHI3L2, CHIT1, CLCA4, CLEC3B, CLIC1, CLIC3, CLTC, CLU, CMPK1, CNN2, COL1A1, COL6A1, COMMD1, CORO1A, CORO1C, CP, CPD, CPE, CPN2, CRABP2, CRISP3, CRNN, CS, CST1, CST2, CST3, CST4, CST5, CSTA, CSTB, CTSB, CTSC, CTSD, CTSG, CTSL, CUTA, CYBB, CYRIB, DAG1, DBI, DDT, DDX1, DMBT1, DNER, DPP3, DPP4, DPP7, DSC2, DSG1, DSG3, DSP, ECM1, EEF1B2, EEF1D, EEF1G, EEF2, EFEMP1, EHD1, EIF4H, ELANE, ENDOU, ENO1, EPPK1, ERO1A, ERP29, ERP44, EVPL, EZR, F12, F2, FABP4, FABP5, FAM3B, FAM3D, FASN, FBP1, FCGBP, FERMT3, FGA, FGB, FGG, FIS1, FLG, FLNA, FLNB, FN1, FOLR1, FOLR3, FURIN, FUT6, G6PD, GALNT7, GANAB, GAPDH, GBP6, GC, GCA, GDI2, GGCT, GLO1, GLOD4, GLUL, GM2A, GMFG, GNAI2, GOLM1, GOT1, GOT2, GPI, GPX3, GRN, GSN, GSS, GSTO1, GSTP1, H1-2, H1-3, H1-4, H1-5, H3C1, H3C15, H4C1, HBA1, HBA2, HBB, HBD, HBG2, HDGF, HEBP2, HEXA, HK3, HNRNPR, HP, HPR, HPRT1, HPX, HRG, HSP90AA1, HSP90AB1, HSPA4, HSPA5, HSPA8, HSPB1, HTN1, IDH1, IGFBP2, IGLL5, IL1RN, IL36A, IQGAP1, ITGA3, ITGAM, ITGB2, ITIH1, ITIH2, ITIH4, IVL, JCHAIN, JUP, KLK1, KLK11, KLK12, KLK13, KLK6, KLK8, KLKB1, KNG1, KPNB1, KRT1, KRT10, KRT13, KRT14, KRT15, KRT16, KRT17, KRT19, KRT2, KRT28, KRT3, KRT36, KRT4, KRT5, KRT6A, KRT6B, KRT73, KRT74, KRT77, KRT78, KRT8, KRT9, LACRT, LCN1, LCN2, LCP1, LDHA, LDHB, LGALS3, LGALS3BP, LMNA, LMNB1, LPA, LPO, LRG1, LTA4H, LTF, LYPD3, LYZ, MACROH2A1, MDH1, MDH2, MELTF, MGAM, MGP, MIF, MMP8, MMP9, MNDA, MPO, MSLN, MSN, MTPN, MUC1, MUC5AC, MUC5B, MUC7, MUCL1, MYH14, MYH9, MYL6, MZB1, NAMPT, NCCRP1, NCF4, NDRG1, NIBAN2, NIT2, NPC2, NPEPPS, NPM1, NUCB1, NUCB2, NUTF2, OBSCN, OLA1, OLFM4, OLR1, ORM1, ORM2, OSTF1, P4HB, PADI1, PADI4, PAM, PARK7, PCBP1, PDCD6IP, PDIA3, PDIA6, PDXK, PEA15, PEBP1, PFKL, PFN1, PGAM1, PGD, PGK1, PGLS, PGLYRP1, PGLYRP2, PGM1, PGM2, PI3, PIGR, PIP, PKM, PKP1, PKP3, PLA2G2A, PLG, PLIN3, PLS3, PLTP, PNP, POF1B, PON1, POSTN, PPIA, PPIB, PPL, PRB2, PRB4, PRDX1, PRDX2, PRDX5, PRDX6, PRH1, PROM1, PRR27, PRSS3, PRSS8, PRTN3, PSAP, PSMA1, PSMA2, PSMA3, PSMA4, PSMA6, PSMB3, PSMB4, PSME2, PTPRA, PYCARD, PYGL, PZP, QSOX1, RAB10, RAB7A, RAC2, RAN, RBL2, RBP4, RETN, RHOA, RNASE2, RNASE3, RNASE4, RNASET2, RNH1, RPL12, RPL19, RPL30, RPLP1, RPLP2, RPSA, RPTN, S100A10, S100A11, S100A14, S100A16, S100A2, S100A6, S100A7, S100A8, S100A9, S100P, SAA1, SCEL, SCGB1A1, SCGB2A1, SCGB3A1, SELENOP, SERPINA1, SERPINA3, SERPINA6, SERPINA7, SERPINB1, SERPINB13, SERPINB3, SERPINB4, SERPINB5, SERPINC1, SERPIND1, SERPINF1, SERPING1, SFN, SFTPB, SH3BGRL3, SIGLEC16, SIL1, SKAP2, SLC25A6, SLC4A1, SLPI, SLURP1, SMR3B, SOD1, SOD2, SOD3, SPARCL1, SPINK5, SPINK7, SPINT1, SPRR1A, SPRR1B, SPRR2D, SPRR3, SPTB, SPTBN1, STATH, STOM, STRN3, STX7, TAGLN2, TALDO1, TCN1, TEX11, TF, TFF3, TGM1, TGM3, THBS1, TIMP1, TKT, TLN1, TMOD3, TMPRSS11B, TMPRSS11D, TMPRSS11E, TMSB10, TMSB4X, TOGARAM1, TOM1, TPD52L2, TPI1, TPM1, TPPP3, TPT1, TTR, TUBA1B, TXN, TXNDC17, TYMP, UBA1, UGP2, VASP, VAT1, VCL, VCP, VIM, VSIG10L, VTN, WARS1, WDR1, WFDC2, YWHAB, YWHAE, YWHAG, YWHAQ, YWHAZ, ZG16B
